Source: Rummagene, which extracts columns of genes from supplementary tables. Genes are given as human symbols even where the study used another organism, and not in the table's order.

Genes (6): SENP1, HK1, PUM2, SLC2A1, SUMO1, GFAP
Column: 10565_2025_9986_MOESM4_ESM.docx-4-Protein

Paper: PMC11723902
